Gene lists read by software from the paper's tables and supplementary files (Rummagene). Names were converted to human gene symbols, whatever the organism studied; row order is not kept.

Genes (1340): AACS, AAMDC, AASS, ABCA1, ABCA12, ABCA4, ABCD3, ABCG5, ABI1, ABL2, ABR, ACACA, ACBD3, ACBD6, ACE2, ACER3, ACOX2, ACSM1, ACSM2B, ACTG2, ACYP2, ADAM12, ADAM23, ADAM32, ADAM9, ADCY1, ADCYAP1R1, ADD2, ADD3, ADGB, ADGRB1, ADGRD1, ADGRF1, ADGRL2, ADGRL3, ADK, AFF2, AGGF1, AGMO, AGPAT5, AGXT2, AHCY, AHCYL2, AIG1, AJAP1, AK5, AK7, AKT3, ALCAM, ALDH1A1, AMBRA1, AMZ2, ANGPT1, ANGPT2, ANKH, ANKRD22, ANKRD55, ANKS1B, ANO3, ANO4, ANTXR2, ANXA3, AOAH, AP1AR, AP3B1, AP3D1, APBB2, APLF, APP, AQR, ARFGEF1, ARFIP1, ARG1, ARHGAP10, ARHGAP15, ARHGAP20, ARHGAP24, ARHGAP26, ARHGEF10L, ARHGEF17, ARHGEF26, ARHGEF5, ARL5A, ARMC3, ARMC9, ARNT, ARSG, ASAP1, ASAP3, ASCC2, ASCC3, ASH1L, ASIC2, ASNS, ASNSD1, ASPH, ASPM, ATAD1, ATG4A, ATG7, ATOX1, ATP2B4, ATP6V1H, ATP8A1, ATRN, ATXN10, ATXN7L1, AUH, AXIN2, B3GALNT2, B3GAT2, B4GALT1, B4GALT4, BACE2, BANP, BARD1, BBOX1, BBS9, BBX, BCAR3, BCKDHB, BCKDK, BCL2, BCL2L11, BFSP1, BFSP2, BICD2, BIRC3, BIRC6, BMAL2, BMP5, BMP8A, BMPR2, BMS1, BOD1L1, BPIFA3, BPIFB3, BRI3BP, BRINP1, BRINP3, BTBD9, BTN1A1, BUB1, C1GALT1, C1QTNF7, C2, C8A, CA10, CA2, CAB39, CACNA1A, CACNA1D, CACNA2D1, CACNG3, CADM1, CADPS2, CALCRL, CALN1, CAMK2A, CAMK2B, CAMKMT, CAPN1, CAPN13, CAPZA2, CARMIL1, CASP4, CASQ2, CASR, CAST, CATSPERT, CBR1, CBY2, CCDC102A, CCDC112, CCDC141, CCDC172, CCDC59, CCDC77, CCDC83, CCDC85A, CCDC9, CCDC91, CCL14, CCL22, CCNC, CCNI, CCR9, CCSER1, CD1A, CD36, CD4, CD5L, CD99L2, CDC42BPA, CDC42SE1, CDH10, CDH12, CDH13, CDH18, CDH20, CDH23, CDH9, CDK14, CDK19, CDK5R1, CDKAL1, CDYL2, CELF2, CELF4, CEP162, CEP41, CERS6, CFAP100, CFAP263, CFAP97, CFDP1, CFH, CFTR, CHD1, CHD9, CHEK2, CHORDC1, CHRDL2, CHRM3, CHST11, CHST9, CLCN1, CLCN7, CLDN10, CLHC1, CLIC5, CLPB, CLPTM1, CLSTN2, CMYA5, CNIH3, CNOT2, CNOT8, CNRIP1, CNTN5, CNTNAP3, COL18A1, COL4A1, COL4A3, COL8A1, COLEC12, COLGALT2, COLQ, COMMD1, COPS4, COQ3, CPNE8, CPPED1, CPQ, CPXM2, CRAMP1, CRB1, CRHR2, CRISP1, CRLF3, CRY1, CRYL1, CSF2RB, CSGALNACT1, CSN1S1, CSNK1G2, CSNK2A2, CSPP1, CSRNP3, CTNNA2, CTNNA3, CTNNBL1, CTTNBP2NL, CUBN, CUL1, CUL2, CUX2, CWC27, CYB561A3, CYB5B, CYB5R4, CYFIP1, CYFIP2, CYLD, CYRIB, CYTH4, CYTIP, DAAM1, DAGLB, DBH, DBN1, DBT, DCAF12, DCAF6, DDAH1, DDHD1, DDOST, DDR2, DDX10, DDX3X, DDX47, DENND1A, DENND5B, DEUP1, DGKB, DGKE, DHX35, DHX9, DIABLO, DIP2B, DIS3L2, DLGAP1, DLGAP5, DNAH7, DNAH9, DNAJB4, DNAJC10, DNAJC13, DNAJC15, DNAL1, DNALI1, DNM2, DNMBP, DOCK10, DOCK11, DOCK7, DOCK9, DPCD, DPH5, DPH6, DPP10, DPP6, DPYD, DPYS, DPYSL3, DPYSL5, DRAM2, DRG1, DSC3, DSCC1, DTNA, DTNB, DUSP10, E2F6, EBF1, ECHS1, EDA, EEFSEC, EFHB, EFR3A, EFTUD2, EGFLAM, EIF2B3, EIF2S2, EIPR1, ELAC2, ELAPOR2, ELMO1, ELMOD1, ELOVL5, ELOVL7, ELP4, ENKUR, ENOPH1, ENPP3, ENTHD1, ENTPD4, EPB41L4A, EPHA10, EPHA3, EPHB1, EPHB2, EPHX4, ERAP2, ERC2, ERG, ERH, ERI3, ERICH5, ESD, ESR1, ESR2, ETV6, EVA1C, EVC, EVC2, EXOC1, EXOC4, EXOC6B, EXT1, EYA3, F11R, F13B, FA2H, FADS6, FAF1, FAH, FAHD2A, FAM120B, FAM135B, FAM13C, FAM151B, FAM20B, FAM3A, FAM3C, FAM78B, FANCC, FANCI, FANCM, FAT3, FBXL2, FBXO3, FBXW8, FCER1G, FER, FGF12, FGF14, FGF2, FGF6, FGGY, FGL1, FHIT, FHL5, FHOD3, FLNB, FLT1, FMO1, FMOD, FN1, FOXN3, FOXP2, FREM1, FRMD4A, FRMD4B, FRMD5, FRMD6, FRMD8, FSD2, FSHR, FSTL1, FSTL5, FYRD1, FYTTD1, FZD3, GABRA5, GABRD, GABRG1, GABRG2, GALK2, GALNS, GALNT14, GALNT15, GALNT17, GALNT18, GALNT2, GALNT9, GALNTL6, GAS2, GASK1B, GBA1, GBE1, GBP5, GCK, GCLC, GCLM, GGPS1, GHR, GIPC2, GLIPR1L1, GLMN, GLRB, GLYAT, GMDS, GNA14, GNAI1, GNG2, GNG4, GNG7, GNL3L, GOLGA5, GON4L, GPAM, GPAT2, GPC5, GPC6, GPD2, GPM6A, GPNMB, GPR107, GPR158, GPR37, GRAMD2B, GRB10, GRIA1, GRIA4, GRIK1, GRIK2, GRIK3, GRIK4, GRIN2B, GRIN3A, GRK5, GRM1, GRM3, GRM7, GRM8, GSAP, GSG1L, GSKIP, GSN, GSPT1, GSTA3, GSTM3, GSTT4, GTF2IRD1, GTPBP8, GTSE1, GUCY1A2, GUCY2F, GULP1, GYG1, H2AZ1, HCLS1, HCRTR2, HERC6, HEXA, HHIP, HIP1, HIPK1, HMBOX1, HMCN1, HNF4G, HNRNPC, HOMER1, HOOK3, HOPX, HPCAL1, HS3ST5, HS6ST3, HSD11B1, HSPBAP1, HTR4, IAH1, IBTK, IDH1, IFRD2, IFT80, IGF1R, IGF2R, IGFBP7, IGLL1, IGSF3, IL1R1, IL1R2, IL1RAP, IL20RA, IL20RB, IL34, IL7, ILKAP, IMMT, IQCK, IRAG1, ITFG1, ITFG2, ITGA2, ITGA3, ITGA4, ITGA9, ITGB5, ITGB6, ITGB8, ITGBL1, ITIH2, ITM2C, ITPR2, ITPR3, ITPRID2, IVNS1ABP, JAKMIP1, JAKMIP2, KALRN, KANK3, KCNAB1, KCNB2, KCND2, KCNH1, KCNH5, KCNIP1, KCNIP3, KCNIP4, KCNK1, KCNK9, KCNMA1, KCNMB2, KCNN2, KCNQ1, KCNU1, KCTD16, KCTD20, KCTD8, KGD4, KHDRBS3, KIF21A, KIF2A, KIF2C, KIF5C, KIFC1, KIRREL3, KLF12, KLHL1, KLHL14, KLHL29, KMT2E, KPNA1, KRT222, KRT74, KSR2, LAMA4, LANCL2, LAP3, LAPTM4B, LARGE1, LARP4, LARP7, LASP1, LCP2, LDB2, LDHC, LDLRAD3, LHFPL3, LHFPL6, LHX6, LIN7A, LIPA, LIPM, LLPH, LMBRD1, LMNB1, LMX1A, LOXL2, LRFN5, LRGUK, LRIG2, LRIG3, LRP12, LRRC1, LRRC20, LRRC28, LRRC57, LRRC61, LRRC7, LRRFIP2, LRRTM3, LSAMP, LUZP2, LY75, LYPLAL1, LYRM4, LYSET, LYSMD3, LYVE1, LZTFL1, MACROD2, MAGEA11, MAML2, MAN1A2, MANBA, MAP3K7, MAP3K8, MAP4, MAPK10, MAPRE2, MARCHF7, MARF1, MATN2, MB21D2, MBNL2, MBOAT1, MBP, MBTD1, MBTPS1, MCM6, MCPH1, MCU, MDFIC, ME1, ME2, ME3, MED13L, MED15, MED23, MEF2A, MEGF10, MEIS2, MERTK, MET, METAP1, METTL14, METTL15, METTL16, METTL24, MGAT4C, MGLL, MICU1, MKLN1, MLLT3, MLPH, MMP16, MMP20, MMRN1, MMS19, MMS22L, MOB2, MOB3B, MOV10, MPDZ, MPP7, MPZL1, MRE11, MREG, MROH7, MRPL3, MRPS27, MRPS28, MRPS33, MRPS35, MSI2, MSRA, MTA3, MTBP, MTFR1, MTHFD1L, MTHFD2L, MTPN, MTUS1, MUSK, MYBPC1, MYCBP2, MYO10, MYO1B, MYO1D, MYOF, MYRFL, NAF1, NALF1, NAP1L1, NARS2, NATD1, NAV3, NBAS, NCALD, NCAM1, NCAPD3, NCAPH, NCR3, NDFIP2, NDST3, NDST4, NDUFA10, NDUFAF2, NDUFS4, NECAB2, NEGR1, NELL2, NFATC3, NFKB1, NGEF, NKAIN2, NLGN1, NLRP5, NME7, NOL4, NOS1AP, NOS2, NOSTRIN, NOX4, NPAS2, NPTN, NQO1, NR2C1, NR3C2, NRF1, NRG3, NRK, NRXN1, NRXN3, NSD3, NSFL1C, NSG1, NSL1, NTM, NTN4, NTNG1, NTRK2, NTRK3, NUAK1, NUBPL, NUDCD1, NUF2, NUP133, NUP160, NUP205, NUP210, NUP42, NXF3, NXN, NXPH1, ODAD3, OGFOD1, OLA1, OLFM2, OLFM3, OPCML, OPRM1, OPTN, ORC5, OSBPL3, OSMR, OTOG, OTUD7A, OTULIN, OTULINL, OVGP1, OXNAD1, OXSR1, PACRG, PACS1, PACSIN2, PADI1, PADI2, PALM2AKAP2, PALMD, PAOX, PARG, PARM1, PARP1, PARP8, PARVA, PATJ, PAX3, PBX1, PCBP2, PCCA, PCDH7, PCMTD2, PDE1A, PDE4B, PDLIM5, PDXDC1, PDZK1, PDZRN4, PELI1, PEPD, PEX1, PEX5L, PHACTR1, PHF20, PHF20L1, PHYHIPL, PI4K2B, PID1, PIK3C2G, PIK3CB, PIK3R3, PILRA, PIP4K2A, PIPOX, PISD, PKN2, PLA2G2F, PLA2G4A, PLAAT3, PLCB1, PLCB4, PLCE1, PLCL1, PLCXD3, PLD1, PLD5, PLLP, PLPP1, PLPP4, PLPPR1, PLSCR1, PLSCR4, PLXDC2, PLXNA2, PLXNA4, PM20D2, PNKD, POC5, POFUT3, POLR2B, POLR2K, POU6F2, PPA2, PPEF2, PPFIA1, PPIL1, PPIP5K2, PPM1H, PPM1L, PPP1R12A, PPP1R16B, PPP1R1C, PPP1R3A, PPP2R2B, PPP2R5E, PPP3CA, PPT2, PRDM10, PRDM5, PRKACB, PRKCA, PRKCB, PRKCE, PRKCI, PRKG1, PRKN, PRMT8, PRNP, PRODH, PRPF18, PRPF6, PRRC1, PRRX1, PSEN2, PSMB7, PSTPIP2, PTER, PTK2, PTK7, PTPN4, PTPRE, PTPRG, PTPRK, PTPRZ1, PUDP, PXDC1, PYROXD2, QDPR, QKI, QRFPR, QSOX1, QTMAN, RAB14, RAB3B, RAB3C, RAB3D, RAB3GAP1, RAB6B, RAB8B, RABGAP1, RABL6, RAD51B, RADIL, RAET1G, RALGDS, RALGPS2, RALYL, RANBP3, RAP1A, RAP1GDS1, RAP2A, RAPGEF4, RARRES1, RASA3, RASEF, RBFOX1, RBFOX3, RBM19, RBM20, RBM46, RBM47, RBM48, RDX, RELN, RFTN2, RGS17, RGS18, RGS7, RGS9, RHBDL2, RHOBTB1, RHOT1, RINT1, RIOX2, RLBP1, RMND5A, RNASEH2B, RNASEL, RNF111, RNF13, RNF130, RNF175, RNF180, RNF19A, RNF220, RNF32, RNGTT, RNLS, ROBO1, ROR2, RPA1, RPA2, RPH3AL, RPL31, RPP40, RPS18, RPS23, RPS24, RPS6KA2, RPTOR, RSPO2, RUBCNL, RUNDC1, RUNX1, RWDD3, RYR1, SAFB, SAMD5, SAMSN1, SAR1A, SATB2, SAXO1, SBF2, SCAMP1, SCARB2, SCD5, SCEL, SCFD1, SCFD2, SCHIP1, SCN5A, SCYL2, SDHAF3, SEC22A, SEC23A, SEC23IP, SEMA3A, SEMA4A, SENP7, SEPHS2, SERPINB10, SERPINB5, SERPINB7, SEZ6, SFXN1, SFXN5, SGCD, SGPL1, SH3GL2, SHC1, SHISA9, SHROOM3, SI, SIPA1L2, SIRPA, SKIL, SLA2, SLC10A7, SLC15A1, SLC18A2, SLC1A1, SLC1A6, SLC20A2, SLC22A15, SLC22A23, SLC22A9, SLC24A2, SLC25A21, SLC25A27, SLC26A7, SLC2A13, SLC30A7, SLC35F3, SLC35F6, SLC39A11, SLC3A2, SLC4A4, SLC5A10, SLC5A7, SLC6A4, SLC71A1, SLC7A14, SLC7A5, SLC7A6, SLC8A1, SLC8A3, SLC9A9, SLC9B1, SLC9B2, SLCO3A1, SLIT2, SLIT3, SLX4IP, SMAGP, SMG6, SMO, SMOC2, SMYD2, SMYD3, SNAP25, SNAP47, SNCA, SND1, SNRPD3, SNX24, SNX29, SNX7, SORBS1, SORCS1, SORCS3, SOX5, SOX6, SPAG5, SPAG9, SPAM1, SPATA6, SPIN1, SPINK4, SPINK5, SPINT2, SPON1, SPTBN1, SRGAP1, SSH3, SSX5, ST6GAL2, STAMBP, STAMBPL1, STAP1, STIM1, STK10, STK32A, STK38, STK38L, STRN, STS, STX3, STX7, STXBP4, STXBP5, STXBP5L, STXBP6, STYK1, SUCLA2, SUCLG1, SUCLG2, SUFU, SUGCT, SUGT1, SUMO2, SUPT3H, SV2B, SWAP70, SYBU, SYK, SYN1, SYNDIG1, SYNE3, SYNJ2BP, SYNRG, SYT1, SYT10, SYT11, TAF4B, TAFA1, TAFA4, TANC2, TARP, TASP1, TBC1D1, TBC1D14, TBC1D4, TBC1D5, TBC1D8, TBCE, TBK1, TBX4, TBXAS1, TCF12, TCF7L2, TCP11L1, TECRL, TEKT3, TEX2, TFDP2, TFEC, TFPI, TG, TGFB2, THAP12, THOC7, THRAP3, THSD4, THSD7A, THUMPD2, TINAG, TLE4, TLL1, TM7SF3, TMCC1, TMCC2, TMCC3, TMCO1, TMEFF2, TMEM106B, TMEM108, TMEM117, TMEM131L, TMEM135, TMEM144, TMEM167B, TMEM237, TMEM63B, TMIGD3, TMSB4X, TMTC1, TMX3, TNFRSF10D, TNFRSF11B, TNFRSF19, TNFRSF21, TNK2, TNKS, TNNI3K, TNS1, TPD52L1, TPK1, TPRG1, TRAF3IP3, TRAPPC12, TRAPPC9, TRIM28, TRIM33, TRIM44, TRPC3, TRPC4, TRPM7, TSC22D2, TSEN15, TSPAN16, TSPAN18, TSPAN4, TSPAN5, TSPAN7, TSPAN8, TTC1, TTL, TTLL4, TTLL7, TTYH2, TUBGCP2, TUFT1, TULP3, TXLNB, TYR, UBA1, UBE3D, UBOX5, UBR2, UBR5, UGT8, UNC13B, UNC13C, UNC5D, UNG, UPK2, UPP2, URB1, USH2A, USP13, USP15, USP30, USP47, UTRN, UXS1, VAT1L, VIT, VMP1, VOPP1, VPS41, VSTM1, VSX2, VWC2L, WARS2, WASF1, WDFY1, WDFY4, WDPCP, WDR33, WDR48, WDR64, WDR7, WDR70, WIPI2, WSCD1, WWOX, WWTR1, XKR6, XPR1, XRCC4, XRN1, YIPF7, YPEL5, YWHAQ, ZBTB11, ZBTB16, ZC2HC1A, ZC3H11A, ZDHHC14, ZDHHC17, ZDHHC20, ZDHHC6, ZEB1, ZFAND3, ZFAND6, ZIM2, ZMAT3, ZMAT4, ZMYND8, ZNF177, ZNF268, ZNF277, ZNF280B, ZNF286A, ZNF335, ZNF385B, ZNF398, ZNF423, ZNF438, ZNF567, ZNF629, ZNF771, ZNF8, ZUP1, ZYG11A, ZYG11B
Column: 12711_2017_286_MOESM5_ESM.xlsx-TWICE_SEQ_DEL-GeneID

Genes (39): ADAM9, APOBEC3A, ARHGEF12, ASIC2, ATP2B4, CALN1, CNTN1, CST6, CTNNA3, DAP, DENND1A, FGF7, GSTO1, HS3ST5, JAKMIP2, KBTBD12, MTSS1, NEGR1, NTRK3, PLCB1, PLSCR5, PRAME, PRKG1, PRKG2, PTPRR, RAF1, REPS1, RPP14, SAMD4A, SHROOM3, SPON1, TDP1, TDRD7, TRIM37, VIT, WDR86, ZIM2, ZNF444, ZZZ3
Column: 12711_2017_286_MOESM5_ESM.xlsx-TWICE_SEQ_INV-GeneID

Genes (46): ADAM10, ADAM23, ASIC2, CACNA1A, CALN1, CLCA4, CNTN5, COPG2, DLGAP1, EPHX4, FHOD1, FZD3, GAB1, GOLM2, HMG20B, HS6ST2, IFI27, INO80, IQCC, KALRN, KIRREL3, MAP3K5, MMP20, NOS1AP, PADI1, PEBP4, PLA2G2A, PLCB1, PPP2R2B, PRKCA, PROKR1, RAET1G, RASSF4, RBFOX1, RNPEP, SLC9B1, SPINK4, SYN1, THEMIS, TPK1, TRIM34, UNC13C, WDR25, XKR6, YTHDC2, ZMAT4
Column: 12711_2017_286_MOESM5_ESM.xlsx-TWICE_SEQ_DUP-GeneID

Genes (31): ARMC7, ASAP1, ASIC2, CA10, CDK5RAP1, DTX1, EIF2AK1, FARS2, FRMD4A, GRK3, GSG1L, HACD2, KIRREL3, LRRC1, MET, MIER3, PLCB1, PLCL2, PRKG1, PRRC1, PSEN2, RASSF2, RB1, SCARB1, SYBU, SYT1, TAFA5, THAP4, TSNARE1, TUBGCP5, WWOX
Column: 12711_2017_286_MOESM5_ESM.xlsx-TWICE_SEQ_INS-GeneID

Paper: PMC5267451
